Paper: PMC12092707
Gene lists read by software from the paper's tables and supplementary files (Rummagene). Names were converted to human gene symbols, whatever the organism studied; row order is not kept.

Column: 41467_2025_59907_MOESM1_ESM.docx-0-Protein
Genes (13): NLRC4 ZBP1 IFIT3 GSDMD HSPD1 IRF1 GBP5 GAPDH NLRP3 ACOD1 STAT1 GSDME TBK1

Column: 41467_2025_59907_MOESM1_ESM.docx-3-Protein
Genes (5): GBP5 IRF6 PDP1 SMOX TFAM

Column: 41467_2025_59907_MOESM4_ESM.xlsx-Sup_15-Unnamed_16
Genes (8): TPPP3 IFIT3 NLRP3 NLRC4 GSDMD GAPDH STAT1 GBP5
